Paper: PMC11395937
Gene lists read by software from the paper's tables and supplementary files (Rummagene). Names were converted to human gene symbols, whatever the organism studied; row order is not kept.

Column: v1.xml-Table_1-Category
Genes (21): KCNH2, KCNJ5, BMP2, CACNA1C, CACNA1D, CACNA2D2, MYH6, SHOX2, KCNE1, HCN4, CASQ2, GJA1, KCNQ1, GJC1, EMD, TRPM4, KCNJ2, CALM2, ANK2, SCN1B, CACNA1G
